Source: Rummagene, which extracts columns of genes from supplementary tables. Genes are given as human symbols even where the study used another organism, and not in the table's order.

Genes (433): ACRV1, ACSBG2, ACTL7A, ACTL7B, ACTL9, ACTRT1, ACTRT2, ADAD1, ADAD2, ADAM18, ADAM2, ADAM20, ADAM29, ADAM30, ADAM7, AKAP4, AKNAD1, ANKRD60, ANKRD7, ASB17, ATXN3L, BOD1L2, BOLL, BPIFA3, BPIFB3, BRDT, BTG4, C10orf120, C10orf53, C10orf62, C16orf82, C16orf90, C16orf95, C19orf67, C1orf141, C1orf167, C1orf185, C20orf141, C20orf173, C2orf78, C3orf22, C4orf17, C4orf51, C5orf47, C8orf74, C9orf153, CAGE1, CALR3, CATSPER4, CATSPERT, CBLL2, CBY2, CCDC166, CCDC172, CCDC179, CCDC182, CCDC185, CCDC196, CCDC197, CCDC27, CCDC42, CCDC63, CCDC70, CCDC83, CCER1, CCN6, CCT8L2, CD200R1L, CDKL4, CDRT15L2, CETN1, CFAP92, CFAP97D1, CIMAP1A, CIMIP4, CIMIP7, CLEC20A, CNBD1, CNBD2, CNGB3, COX7B2, CPA5, CPHXL, CPXCR1, CRISP1, CRYGB, CRYGC, CSNK2A2IP, CST11, CST8, CSTL1, CTAGE1, CTAGE6, CXorf51A, CYLC1, CYLC2, DCAF4L2, DCAF8L2, DDI1, DDX4, DDX53, DEFB121, DEFB134, DKKL1, DMP1, DMRTA2, DMRTC2, DNAJB8, DRC11L, DSG4, DUSP21, DYDC1, EBLN1, EFCAB3, EFCAB5, EFCAB9, ELOA2, EQTN, ERICH6, ERVW-1, ETDA, ETDB, ETV2, EXD1, FAM170A, FAM170B, FAM186A, FAM187B, FAM217A, FAM24A, FAM47A, FAM47B, FAM47C, FANCD2OS, FBXO24, FBXW10, FER1L5, FKBP6, FMR1NB, FNDC7, FOXN4, FRG2C, FSCB, FSCN3, FTHL17, FTMT, GALNTL5, GARIN1B, GARIN2, GARIN3, GARIN4, GARIN5B, GARIN6, GGTLC2, GJA8, GK2, GLT6D1, GOLGA6C, GOLGA6D, GOLGA6L1, GOLGA6L2, GOLGA6L22, GOLGA6L6, GOT1L1, GPR156, GPX5, GRXCR2, GSG1, GSTT4, GUCY2F, H1-8, H2AB1, H2AC1, H2AP, H2BC1, H3-4, HDGFL1, HEATR9, HMGB4, HSFX2, IL13, IQCF1, IQCF2, IQCF3, IQCF6, IQCM, IRGC, IZUMO2, IZUMO3, KASH5, KCNA10, KCNU1, KCNV2, KCTD19, KHDC1L, KIF2B, KIF4B, KRT25, KRT85, KRTAP10-6, KRTAP20-4, KRTAP5-7, LCN1, LELP1, LIN28A, LIN28B, LMNTD1, LRIT1, LRRC3C, LRRC72, LRRC74A, LRRD1, LRTM3, LYPD4, LYZL1, LYZL2, LYZL4, LYZL6, MAGEB5, MAGEB6, MBD3L1, MEIG1, MEIOC, MGAT4D, MMP20, MORC1, MROH2B, MROH7, MS4A13, MS4A5, MYO15A, NAA11, NACA2, NBPF6, NEBL, NKX1-1, NMS, NPIPB8, NT5C1B, NUP210L, NUTM1, NUTM2F, ODF1, ODF4, OPN5, OR10J1, OR14A2, OR2H1, OR2H2, OR52D1, OR5AC2, OR6B2, OR7E24, OR8B2, OR8B3, OR8G5, OTUD6A, PAGE3, PAPOLB, PATE4, PDHA2, PGBDF, PGK2, PKD2L2, PLSCR2, PMIS2, PPP1R2C, PPP3R2, PRAME, PRAMEF11, PRAMEF2, PRKACG, PRM3, PRPS1L1, PRR30, PRSS37, PRSS54, PRSS55, PRSS58, RAD21L1, RBM46, RBMXL2, REC114, RGPD4, RGSL1, RIMBP3B, RIMBP3C, RNF113B, RNF148, RNF151, RNF17, RSPH10B, RSPH10B2, SATL1, SAXO1, SCGB1D4, SCP2D1, SEL1L2, SEPTIN12, SEPTIN4, SHCBP1L, SIGLECL1, SIX3, SLC22A14, SLC25A2, SLC25A31, SLC25A52, SLC35G3, SLC35G5, SLC36A3, SLCO6A1, SMIM21, SMIM23, SMIM36, SMIM9, SOHLH2, SPACA1, SPACA7, SPAM1, SPANXA1, SPANXA2, SPANXB1, SPANXC, SPANXD, SPANXN1, SPANXN2, SPANXN4, SPANXN5, SPATA16, SPATA19, SPATA21, SPATA22, SPATA3, SPATA31A1, SPATA31A3, SPATA31A6, SPATA31D1, SPATA31D3, SPATA31D4, SPATA31E1, SPATA31F1, SPATA31F3, SPATA31G1, SPATS1, SPDYE4, SPEM1, SPEM2, SPEM3, SPMAP1, SPMIP3, SPMIP9, SPPL2C, SPZ1, STARD6, STK31, SULT6B1, SUN3, SUN5, SYCP1, TAF1L, TAS1R1, TBC1D21, TBC1D28, TBC1D3B, TBC1D3F, TBC1D3K, TCP11, TDRD15, TEDDM1, TEKTL1, TENT5D, TERB1, TEX13A, TEX35, TEX36, TEX38, TEX44, TEX46, TEX47, TEX48, TEX50, TEX51, TEX55, TGIF2LX, TGIF2LY, TMCO2, TMCO5A, TMEM191C, TMEM202, TMEM225, TMEM247, TMEM270, TMEM95, TMPRSS12, TMPRSS7, TNP2, TPD52L3, TPTE2, TRIM42, TRIML1, TSBP1, TSGA13, TSPYL6, TSSK1B, TTLL8, TUBA3C, TXNDC2, TXNDC8, UBE2L5, UBE2U, UBQLN3, USP29, USP50, VCX, VN1R2, WDR64, WDR87, WFDC11, WFDC3, XKR3, ZC3H11D, ZCCHC13, ZFP42, ZIM2, ZNF479, ZNF560, ZNF679, ZNF705B, ZNF705G, ZNRF4, ZP1, ZPBP, ZSWIM2
Column: 12915_2020_826_MOESM12_ESM.xlsx-spermatids-GeneSymbol; 12915_2020_826_MOESM11_ESM.xlsx-spermatids-GeneSymbol

Genes (5): ISM2, KRTAP2-3, LHX9, MAGEC2, PSG5
Column: 12915_2020_826_MOESM12_ESM.xlsx-sertoli_mock-GeneID; 12915_2020_826_MOESM12_ESM.xlsx-sertoli_mock-GeneSymbol; 12915_2020_826_MOESM11_ESM.xlsx-sertoli_mock-GeneID; 12915_2020_826_MOESM11_ESM.xlsx-sertoli_mock-GeneSymbol

Genes (52): ADAM7, BOD1L2, BRS3, BSPH1, C10orf62, CRISP1, CST11, CST9, CST9L, DEFB104A, DEFB104B, DEFB105A, DEFB105B, DEFB106A, DEFB106B, DEFB107A, DEFB107B, DEFB108B, DEFB110, DEFB112, DEFB113, DEFB114, DEFB118, DEFB119, DEFB121, DEFB123, DEFB126, DEFB127, DEFB128, DEFB129, DEFB134, DEFB135, EDDM3B, ELSPBP1, EPPIN, EPPIN-WFDC6, GPX5, LELP1, MAGEB3, MAGEB4, ODF1, PATE1, PATE3, PATE4, SCGB1D4, SPAG11A, SPAG11B, SPINT4, TEDDM1, WFDC10A, WFDC11, WFDC9
Column: 12915_2020_826_MOESM12_ESM.xlsx-Caput_Garcia-GeneID; 12915_2020_826_MOESM12_ESM.xlsx-Caput_Garcia-GeneSymbol; 12915_2020_826_MOESM11_ESM.xlsx-Caput_Garcia-GeneID; 12915_2020_826_MOESM11_ESM.xlsx-Caput_Garcia-GeneSymbol

Genes (73): ACRV1, ACTL7A, ACTRT2, ADAM7, AKAP4, BOD1L2, BRS3, BSPH1, C10orf62, C16orf82, CCDC70, CRISP1, DEFB104A, DEFB104B, DEFB105A, DEFB105B, DEFB106A, DEFB106B, DEFB107A, DEFB107B, DEFB110, DEFB112, DEFB113, DEFB114, DEFB118, DEFB119, DEFB125, DEFB126, DEFB127, DEFB128, DEFB129, DEFB134, DEFB135, DEFB136, EDDM3B, ELSPBP1, EPPIN, EPPIN-WFDC6, FAM187B, GPX5, HMGB4, KIF2B, LELP1, LRTM3, MAGEA11, MAGEB3, MAGEB4, ODF1, PATE1, PATE3, PATE4, PGBDF, PGK2, PRAME, RNASE9, SCGB1D1, SCGB1D4, SPAG11A, SPAG11B, SPANXB1, SPEM1, SPEM2, SPINT3, SPINT4, SPMIP9, SPZ1, TEDDM1, TEX44, TPD52L3, UBQLN3, WFDC10A, WFDC11, WFDC9
Column: 12915_2020_826_MOESM12_ESM.xlsx-Corpus_Garcia-GeneID; 12915_2020_826_MOESM12_ESM.xlsx-Corpus_Garcia-GeneSymbol; 12915_2020_826_MOESM11_ESM.xlsx-Corpus_Garcia-GeneID; 12915_2020_826_MOESM11_ESM.xlsx-Corpus_Garcia-GeneSymbol

Genes (31): ACRV1, ADAM7, BOD1L2, BSPH1, CRISP1, DEFB105B, DEFB110, DEFB112, DEFB114, DEFB125, DEFB126, DEFB127, DEFB129, DEFB134, DEFB135, EDDM3B, ELSPBP1, EPPIN, EPPIN-WFDC6, GPX5, LELP1, MAGEA11, MAGEB3, MAGEB4, PATE1, PATE3, SPINT3, SPINT4, TEDDM1, WFDC10A, WFDC9
Column: 12915_2020_826_MOESM12_ESM.xlsx-Cauda_Garcia-GeneID; 12915_2020_826_MOESM12_ESM.xlsx-Cauda_Garcia-GeneSymbol; 12915_2020_826_MOESM11_ESM.xlsx-Cauda_Garcia-GeneID; 12915_2020_826_MOESM11_ESM.xlsx-Cauda_Garcia-GeneSymbol; 12915_2020_826_MOESM9_ESM.xlsx-Cauda_vs_Cauda_Browne-Unnamed_1

Genes (34): ADAM7, BRS3, BSPH1, CST11, CST9, CST9L, DEFB107A, DEFB107B, DEFB108B, DEFB110, DEFB113, DEFB114, DEFB118, DEFB119, DEFB121, DEFB123, DEFB126, DEFB127, DEFB128, DEFB129, ELSPBP1, EPPIN, GPX5, LELP1, MYL10, PATE1, PATE4, SCGB1D4, SPAG11A, SPAG11B, TEDDM1, WFDC10A, WFDC11, WFDC9
Column: 12915_2020_826_MOESM12_ESM.xlsx-Caput_tissue_Browne-GeneID; 12915_2020_826_MOESM12_ESM.xlsx-Caput_tissue_Browne-GeneSymbol; 12915_2020_826_MOESM11_ESM.xlsx-Caput_tissue_Browne-GeneID; 12915_2020_826_MOESM11_ESM.xlsx-Caput_tissue_Browne-GeneSymbol

Genes (65): ACRV1, ACTL7A, ACTRT2, ADAM7, ASMT, BOD1L2, BRS3, BSPH1, C10orf62, C16orf82, CCNB3, CRISP1, CST11, CST9L, DEFB108B, DEFB110, DEFB112, DEFB113, DEFB114, DEFB118, DEFB119, DEFB121, DEFB123, DEFB125, DEFB126, DEFB127, DEFB128, DEFB129, DEFB134, DEFB135, DEFB136, EDDM3B, ELSPBP1, EPPIN, EPPIN-WFDC6, FAM187B, GPX5, HMGB4, KRT71, LELP1, MAGEA11, MAGEB3, MAGEB4, ODF1, PATE1, PATE3, PATE4, PGBDF, PGK2, PNMA6E, PPP1R2C, PRAME, PRM3, RNASE9, SCGB1D4, SPAG11A, SPAG11B, SPEM2, SPINT3, SPINT4, TEDDM1, TEX44, WFDC10A, WFDC11, WFDC9
Column: 12915_2020_826_MOESM12_ESM.xlsx-Corpus_tissue_Browne-GeneID; 12915_2020_826_MOESM12_ESM.xlsx-Corpus_tissue_Browne-GeneSymbol; 12915_2020_826_MOESM11_ESM.xlsx-Corpus_tissue_Browne-GeneID; 12915_2020_826_MOESM11_ESM.xlsx-Corpus_tissue_Browne-GeneSymbol

Genes (738): ABCB9, ACBD7, ACR, ACRV1, ACSBG2, ACTL7A, ACTL7B, ACTL9, ACTMAP, ACTRT1, ACTRT2, ADAD1, ADAM18, ADAM2, ADAM29, ADAM30, ADAM32, ADAM7, ADCY10, ADGRG2, ADH6, ADORA1, AEN, AFF3, AKAP4, ALLC, ANKEF1, ANKRD55, ANKRD7, ARL9, ARRDC5, ASAP3, ASB13, ASB17, ASB18, ASZ1, ATOSB, ATP1A4, ATP8B3, AUNIP, AZI2, B3GLCT, BAG6, BEST1, BOD1L2, BOLL, BORCS6, BPIFA3, BRD2, BRDT, C10orf120, C10orf53, C10orf62, C11orf91, C12orf71, C13orf46, C16orf46, C16orf78, C16orf90, C17orf107, C18orf63, C1orf146, C1orf159, C1orf185, C1orf56, C20orf141, C20orf144, C20orf173, C20orf96, C21orf140, C2orf78, C2orf81, C3orf22, C3orf62, C4orf17, C5orf47, C6orf163, C8orf74, C9orf153, C9orf57, CABS1, CACHD1, CADM4, CAGE1, CALR3, CAPZA3, CATSPER1, CATSPER2, CATSPER4, CATSPERG, CATSPERT, CATSPERZ, CBLL2, CBY2, CCDC150, CCDC159, CCDC172, CCDC178, CCDC179, CCDC183, CCDC185, CCDC191, CCDC24, CCDC40, CCDC42, CCDC54, CCDC62, CCDC63, CCDC70, CCDC83, CCDC9, CCER1, CCIN, CCNA1, CCSAP, CCT8L2, CD46, CD55, CDH23, CDH3, CDK5RAP2, CDKL3, CDRT15L2, CDRT4, CDS2, CEP295NL, CEP76, CES5A, CETN1, CFAP100, CFAP263, CFAP97D1, CHCT1, CHIC2, CHRNA2, CHRNE, CIMAP1A, CIMAP1B, CIMIP1, CIMIP2A, CIMIP2C, CIMIP4, CIMIP7, CLBA1, CLCA2, CLDN6, CLU, COA7, COL18A1, COL19A1, COX7B2, COX8C, CPXCR1, CREBRF, CRISP1, CRISP2, CRTAM, CS, CSF3, CST11, CST8, CST9L, CSTL1, CTCFL, CYLC1, CYLC2, CYP2C8, DAZL, DCAF15, DCAF4L1, DCAF4L2, DCAF5, DCAF8L2, DCDC2C, DDI1, DDX4, DDX53, DEFB1, DEFB105A, DEFB105B, DEFB106A, DEFB106B, DEFB107A, DEFB107B, DEFB108B, DEFB110, DEFB118, DEFB119, DEFB123, DEFB132, DEUP1, DKKL1, DLL3, DMRT1, DMRTA1, DMRTB1, DMRTC2, DNAAF8, DNAH17, DNAH2, DNAI7, DNAJB13, DNAJB7, DNAJB8, DNALI1, DORIP1, DPEP3, DRICH1, DYDC1, DYNC2I1, EDDM13, EDN3, EFCAB9, EGR2, EPPIN, EQTN, ESX1, ETV4, EXD1, F8, FABP9, FAM168B, FAM170A, FAM170B, FAM181A, FAM186A, FAM186B, FAM187B, FAM193A, FAM209A, FAM209B, FAM229B, FAM236A, FAM24A, FAM47B, FAM50B, FANCD2OS, FATE1, FBXO15, FBXO39, FEM1B, FGF3, FMR1NB, FNDC11, FNDC8, FOXI1, FOXK1, FREY1, FSCB, FSCN3, FTMT, FUT1, GAGE12C, GAGE12D, GAGE13, GAGE2A, GAGE2D, GAGE2E, GAL3ST4, GAPDHS, GARIN1A, GARIN1B, GARIN2, GARIN3, GARIN4, GARIN5B, GARIN6, GDF15, GEMIN5, GFRA4, GGACT, GIGYF2, GJA8, GK2, GLDC, GLIPR1L1, GML, GOLGA6L1, GOLGA6L2, GOLGA8F, GOLGA8G, GOT1L1, GP9, GPX5, GSG1, GTF2A1L, GTF2H1, GTSF1L, GUCY1A2, GZMB, H1-7, H2AC1, H2AP, HCN3, HDGFL1, HGH1, HMGB4, HOXA2, HOXB4, HOXC8, HOXD3, HOXD4, HPDL, HSF2BP, HSFY1, HSFY2, HSPA1L, HSPB9, IDO1, IGFLR1, IL13RA2, IL1A, IL24, IL33R, INO80B, INSL3, IQCE, IQCF1, IQCF2, IQCF3, IQCF5, IQCF6, IRGC, ISG20L2, ISM2, IZUMO2, IZUMO3, IZUMO4, JKAMP, KASH5, KATNAL1, KCNG3, KCTD19, KDM4D, KHDC1, KHDC1L, KIF2B, KIF3B, KLHL10, KLK1, KLK3, KLRB1, KNOP1, LALBA, LCA5, LCN12, LCN9, LDHAL6B, LDHC, LELP1, LEMD1, LHX6, LIPI, LOC102723451, LRCH4, LRCOL1, LRRC23, LRRC34, LRRC56, LRRC69, LRRC74A, LRRD1, LUZP4, LYPD4, LYZL1, LYZL2, LYZL4, LYZL6, MAGEA1, MAGEB1, MAGEB16, MAGEB4, MAGEC1, MAGEC2, MAPK15, MAPK7, MATCAP2, MDM4, MEIG1, MEIKIN, MEIOB, MESP1, MFAP3L, MIDEAS, MINDY4, MLLT10, MNS1, MOK, MORC1, MORN1, MORN4, MOV10L1, MROH2B, MROH7, MROH9, MS4A13, MTNAP1, MUS81, MYL10, MYO16, NAALAD2, NCOA2, NDRG2, NHEJ1, NKX2-6, NLRP14, NOL4L, NOXRED1, NPHP1, NSMCE3, NT5C1B-RDH14, NUDT16, NUP210L, NUP50, NUTM1, OBP2A, OBP2B, ODF1, OOSP2, OR2H1, OTUD6A, P2RX2, PAGE1, PAPOLB, PAQR8, PARPBP, PASD1, PATE4, PBX4, PCF11, PDCL2, PDE11A, PDE1B, PDHA2, PFKFB4, PFN4, PGBDF, PGF, PGK2, PHF1, PHF7, PI16, PIERCE1, PIH1D2, PIK3R6, PITPNM2, PIWIL1, PLA2G2C, PLAC8L1, PLCD4, PLCZ1, PLS3, PMFBP1, POLK, POM121L12, POM121L2, POTEB, POTEC, POU2AF3, POU5F2, PPIB, PPP1R14B, PPP1R42, PPP3R2, PRAMEF12, PRDX6, PRKACG, PRL, PRM1, PRM2, PRM3, PROK2, PROKR1, PROM1, PRPS1L1, PRR30, PRSS21, PRSS37, PRSS54, PRSS55, PRSS58, PTPN20, QRICH2, RAB26, RAD21L1, RANBP17, RAPGEF1, RASL10A, RASSF4, RBM11, RBM24, RBM44, RBM46, RBMXL2, REC114, REDIC1, RFX8, RGSL1, RHOXF2, RHOXF2B, RHPN1, RIBC1, RIBC2, RNASE11, RNASE12, RNF113B, RNF133, RNF148, RNF151, RSPH3, RSPH6A, SAXO1, SBF2, SCP2D1, SEL1L2, SEPTIN12, SEPTIN14, SEPTIN4, SERPINA5, SERPINB7, SHCBP1L, SIGLECL1, SKOR1, SLC24A4, SLC25A19, SLC25A2, SLC25A31, SLC25A41, SLC26A5, SLC28A3, SLC36A3, SLC4A4, SLC7A1, SLCO6A1, SLFNL1, SLX4, SMC1B, SMCP, SMIM23, SMPX, SOX30, SPACA1, SPACA3, SPACA5, SPACA7, SPAG4, SPAG6, SPAM1, SPANXA1, SPANXB1, SPANXC, SPANXD, SPANXN4, SPATA16, SPATA19, SPATA20, SPATA21, SPATA22, SPATA3, SPATA31A5, SPATA31D1, SPATA31E1, SPATA31F1, SPATA31G1, SPATA32, SPATA33, SPATA4, SPATA45, SPATA46, SPATC1, SPATC1L, SPATS1, SPEF1, SPEM1, SPEM2, SPINK2, SPINK9, SPINT4, SPMAP1, SPMAP2, SPMIP10, SPMIP11, SPMIP3, SPMIP6, SPMIP9, SPNS3, SPO11, SPPL2C, SPRING1, SPZ1, SRCIN1, SSMEM1, SSX3, ST8SIA1, STARD6, STK31, STN1, STPG1, STPG4, STYXL1, SUCO, SUFU, SUN3, SUN5, SYCP1, SYCP2, SYCP3, SYNE3, SYNGR4, TAF7L, TAS1R1, TBC1D21, TBC1D28, TBX22, TCP11, TDRD1, TDRD6, TEDDM1, TEKT3, TEKT5, TEKTL1, TENT5D, TERB1, TEX101, TEX19, TEX35, TEX36, TEX38, TEX44, TEX46, TEX47, TEX54, TEX55, TGIF2LX, TKTL2, TLN2, TMCC1, TMCO2, TMCO5A, TMEM202, TMEM225, TMEM239, TMEM247, TMEM270, TMEM31, TMEM44, TMEM89, TMPRSS12, TNFRSF9, TNP1, TNP2, TPD52L3, TPPP2, TPTE, TRIM17, TRIM42, TRIM66, TRIM69, TSACC, TSBP1, TSGA10, TSGA13, TSHR, TSKS, TSNAXIP1, TSPAN16, TSPAN17, TSPY1, TSPY10, TSPY2, TSPY3, TSPY4, TSPY8, TSPYL6, TSSK1B, TSSK2, TSSK3, TTC12, TTLL13, TTLL3, TUBA3C, TULP2, TXNDC2, TXNDC8, UBE2D4, UBE2U, UBL4B, UBQLN3, UBTD1, ULK4, USP30, USP42, USP43, USP44, USP49, USP8, VCX, VCX2, VCX3A, VCX3B, VCY, VCY1B, VWA3A, VWA3B, WDFY3, WDR20, WDR33, WDR41, WDR53, WDR62, WDR64, WDR87, WNT8B, XAGE1A, XAGE1B, XCL1, XCL2, XKR3, XKR8, ZC2HC1B, ZC3H11D, ZCCHC13, ZCCHC8, ZDBF2, ZDHHC19, ZFAND4, ZFP14, ZFP90, ZFYVE1, ZMYND15, ZNF329, ZNF385B, ZNF397, ZNF629, ZNRF4, ZPBP, ZPBP2, ZSWIM2
Column: 12915_2020_826_MOESM18_ESM.xlsx-GOLD_LIST_refs-Gene_Symbol
Caption: ortholog, 632 have a single ortholog (451 with the same gene symbol in human; **18**)  Additional file 18: Table S10. 1064 Previously Identified Genes. Genes previously identified as male reproductive tract-specific through high throughput gene expression studies using either microarrays or RNA-seq [2–8]. The human ortholog to genes identified in mouse and rat studies is included

Genes (686): ABCC12, ACRV1, ACSBG2, ACTBL2, ACTL7A, ACTL7B, ACTL8, ACTL9, ACTRT1, ACTRT2, ADAD1, ADAD2, ADAM18, ADAM2, ADAM20, ADAM29, ADAM30, ADAM7, AKAP4, AKNAD1, ANHX, ANKRD20A1, ANKRD30BL, ANKRD60, ANKRD62, ANKRD7, ANP32D, ASB17, ASMT, ASZ1, ATXN3L, BARHL2, BEND2, BOD1L2, BOLL, BPIFA3, BPIFB3, BRDT, BRS3, BSPH1, BTBD18, BTG4, C10orf120, C10orf53, C10orf62, C13orf42, C16orf82, C16orf90, C16orf95, C18orf63, C19orf67, C1orf141, C1orf146, C1orf167, C1orf185, C20orf141, C20orf173, C2orf78, C3orf22, C4orf17, C4orf51, C5orf47, C7orf33, C8orf74, C9orf153, C9orf57, CAGE1, CALR3, CATSPER4, CATSPERT, CBLL2, CBY2, CCDC166, CCDC172, CCDC175, CCDC179, CCDC182, CCDC185, CCDC196, CCDC197, CCDC27, CCDC42, CCDC63, CCDC70, CCDC73, CCDC83, CCER1, CCN6, CCNB3, CCT8L2, CD200R1L, CDC20B, CDKL4, CDRT15L2, CETN1, CFAP92, CFAP97D1, CIMAP1A, CIMIP4, CIMIP7, CLEC20A, CNBD1, CNBD2, CNGB3, COX7B2, CPA5, CPHXL, CPXCR1, CRISP1, CRYGB, CRYGC, CSNK2A2IP, CST11, CST8, CST9, CST9L, CSTL1, CT45A10, CT47B1, CT47C1, CT55, CTAGE1, CTAGE6, CTCFL, CXorf51A, CYLC1, CYLC2, DCAF4L2, DCAF8L1, DCAF8L2, DDI1, DDX4, DDX53, DEFB104A, DEFB104B, DEFB105A, DEFB105B, DEFB106A, DEFB106B, DEFB107A, DEFB107B, DEFB108B, DEFB110, DEFB112, DEFB113, DEFB114, DEFB118, DEFB119, DEFB121, DEFB123, DEFB125, DEFB126, DEFB127, DEFB128, DEFB129, DEFB134, DEFB135, DEFB136, DKKL1, DMP1, DMRTA2, DMRTC2, DNAJB8, DNLZ, DPEP2NB, DPPA2, DRC11L, DSG4, DUSP21, DYDC1, EBLN1, EDDM3B, EFCAB3, EFCAB5, EFCAB9, ELOA2, ELSPBP1, ENO4, EPPIN, EPPIN-WFDC6, EQTN, ERICH6, ERVW-1, ESX1, ETDA, ETDB, ETV2, EXD1, EZHIP, FAM170A, FAM170B, FAM186A, FAM187B, FAM217A, FAM236A, FAM24A, FAM47A, FAM47B, FAM47C, FAM9A, FANCD2OS, FBXO24, FBXO47, FBXW10, FER1L5, FEZF1, FIGLA, FKBP6, FMR1NB, FNDC7, FOXI3, FOXL3, FOXN4, FOXR1, FOXR2, FRG2C, FSCB, FSCN3, FSHR, FTHL17, FTMT, GAGE1, GAGE12H, GAGE12J, GAGE13, GAGE2A, GALNTL5, GARIN1B, GARIN2, GARIN3, GARIN4, GARIN5B, GARIN6, GDPD4, GGTLC2, GJA8, GJE1, GK2, GLT6D1, GOLGA6C, GOLGA6D, GOLGA6L1, GOLGA6L2, GOLGA6L22, GOLGA6L6, GOLGA8F, GOLGA8G, GOT1L1, GPR156, GPX5, GRXCR2, GSC2, GSG1, GSTT4, GUCY2F, H1-1, H1-8, H2AB1, H2AC1, H2AC7, H2AP, H2BC1, H2BW2, H3-4, HDGFL1, HEATR9, HMGB4, HSFX2, IGBP1C, IL13, IL5, IQCF1, IQCF2, IQCF3, IQCF6, IQCM, IRGC, ISM2, IZUMO2, IZUMO3, KASH5, KCNA10, KCNU1, KCNV2, KCTD19, KHDC1L, KIF2B, KIF4B, KLF18, KRT25, KRT26, KRT71, KRT85, KRTAP10-6, KRTAP2-3, KRTAP20-4, KRTAP4-12, KRTAP5-7, LCN1, LELP1, LHX9, LIN28A, LIN28B, LITAFD, LMNTD1, LOC100288966, LOC101059915, LOC122394732, LRIT1, LRRC3C, LRRC72, LRRC74A, LRRD1, LRTM3, LUZP4, LYPD4, LYZL1, LYZL2, LYZL4, LYZL6, MAGEA1, MAGEA10, MAGEA11, MAGEA12, MAGEA3, MAGEA4, MAGEA6, MAGEA8, MAGEA9, MAGEA9B, MAGEB1, MAGEB10, MAGEB16, MAGEB17, MAGEB18, MAGEB3, MAGEB4, MAGEB5, MAGEB6, MAGEB6B, MAGEC2, MBD3L1, MEIG1, MEIOB, MEIOC, MEIOSIN, MGAT4D, MMP20, MORC1, MROH2B, MROH7, MS4A13, MS4A5, MYL10, MYO15A, NAA11, NACA2, NANOS2, NBPF6, NKX1-1, NKX2-4, NMS, NPAP1, NPIPB8, NT5C1B, NUP210L, NUTM1, NUTM2E, NUTM2F, OBP2B, ODF1, ODF4, OOSP2, OPN5, OR10A2, OR10A4, OR10A5, OR10G6, OR10J1, OR10S1, OR13G1, OR14A2, OR14K1, OR1C1, OR1J1, OR2AG1, OR2B3, OR2B6, OR2C3, OR2D2, OR2D3, OR2H1, OR2H2, OR2J2, OR2W1, OR3A1, OR3A2, OR52B6, OR52D1, OR52E4, OR52E5, OR52E8, OR52N2, OR5AC2, OR6A2, OR6B2, OR6M1, OR6V1, OR6X1, OR7E24, OR8B2, OR8B3, OR8B4, OR8D4, OR8G5, OR9A2, OTUD6A, P3R3URF, PAGE1, PAGE2, PAGE3, PAGE5, PAPOLB, PASD1, PATE1, PATE3, PATE4, PCDHA9, PCDHGA8, PDC, PDHA2, PGBDF, PGK2, PIWIL3, PKD2L2, PLSCR2, PMIS2, PNMA6E, POM121L12, POM121L2, POTEB3, POTEC, POTED, POTEE, POTEF, POU4F2, POU5F2, PPP1R2C, PPP3R2, PPP4R3C, PRAME, PRAMEF11, PRAMEF2, PRDM14, PRDM7, PRDM9, PRKACG, PRM3, PRPS1L1, PRR23A, PRR23B, PRR23C, PRR23E, PRR30, PRSS37, PRSS38, PRSS48, PRSS54, PRSS55, PRSS58, PSG5, PXT1, RAD21L1, RBM46, RBMXL2, RBMXL3, REC114, REDIC1, RFPL3, RFPL4B, RGPD1, RGPD4, RGSL1, RHOXF2, RHOXF2B, RIMBP3B, RIMBP3C, RNASE9, RNF113B, RNF148, RNF151, RNF17, RPA4, RPEL1, RSPH10B, RSPH10B2, RTL9, SAGE1, SATL1, SAXO1, SCGB1D1, SCGB1D4, SCP2D1, SEL1L2, SEPTIN12, SEPTIN14, SHCBP1L, SIGLECL1, SIX3, SLC22A14, SLC25A2, SLC25A31, SLC25A52, SLC35G3, SLC35G5, SLC36A3, SLCO6A1, SMIM21, SMIM23, SMIM36, SMIM9, SOHLH2, SPACA1, SPACA7, SPAG11A, SPAG11B, SPAM1, SPANXA1, SPANXA2, SPANXB1, SPANXC, SPANXD, SPANXN1, SPANXN2, SPANXN4, SPANXN5, SPATA16, SPATA19, SPATA21, SPATA22, SPATA3, SPATA31A1, SPATA31A3, SPATA31A6, SPATA31D1, SPATA31D3, SPATA31D4, SPATA31E1, SPATA31F1, SPATA31F3, SPATA31G1, SPATS1, SPDYE4, SPEM1, SPEM2, SPEM3, SPINT3, SPINT4, SPMAP1, SPMIP3, SPMIP9, SPO11, SPPL2C, SPZ1, SSU72L6, SSX2, SSX3, SSX4B, STARD6, STK31, SULT6B1, SUN3, SUN5, SYCP1, TAF1L, TAS1R1, TAS2R13, TAS2R30, TAS2R39, TAS2R46, TAS2R50, TBC1D21, TBC1D28, TBC1D3B, TBC1D3F, TBC1D3K, TCP11, TDRD15, TEDDM1, TEKTL1, TENT5D, TERB1, TEX13A, TEX13B, TEX13C, TEX13D, TEX19, TEX35, TEX36, TEX38, TEX44, TEX46, TEX47, TEX48, TEX50, TEX51, TEX55, TFDP3, TGIF2LX, TGIF2LY, TLE7, TMCO2, TMCO5A, TMEM191C, TMEM202, TMEM225, TMEM247, TMEM270, TMEM95, TMPRSS12, TMPRSS7, TNP2, TOPAZ1, TP53TG3D, TPD52L3, TPTE, TPTE2, TRIM42, TRIML1, TRIML2, TRPC5OS, TSBP1, TSGA13, TSPY10, TSPYL6, TSSK1B, TTLL8, TUBA3C, TXNDC2, TXNDC8, UBE2L5, UBE2U, UBQLN3, USP26, USP29, USP50, UTF1, VCX, VCX2, VCX3A, VCX3B, VCY, VCY1B, VN1R2, WDR64, WDR87, WFDC10A, WFDC11, WFDC3, WFDC9, XAGE5, XKR3, ZC3H11D, ZCCHC13, ZFP42, ZIM2, ZIM3, ZNF475, ZNF479, ZNF534, ZNF560, ZNF593, ZNF648, ZNF679, ZNF705B, ZNF705G, ZNF709, ZNF716, ZNF722, ZNF729, ZNF99, ZNRF4, ZP1, ZPBP, ZSCAN5B, ZSWIM2
Column: 12915_2020_826_MOESM5_ESM.xlsx-Sheet_1-GeneID
Caption: expression value filtering for the human and mouse samples are summarized in Additional file **5**  Additional file 5: Table S5. All human male reproductive tract-specific genes that met the criteria of identification as reproductive tract-specific in at least one male reproductive tissue or purified cell type, with the level of fold change listed under the tissue or cell if all criteria were met. The criteria of selection are as follows: FDR < 0.05; TPMrepro > 10; TPMnon-repro, max < 1. A fold change value of 0 indicates the criteria were not met for that that tissue or cell. Additional columns indicating 1.) the equivalent mouse ortholog gene symbols (single or multiple symbols) that exist, and 2.) if our studies identified any of these mouse orthologs as reproductive tract-specific in mouse, are included

Genes (677): ABCC12, ACRV1, ACSBG2, ACTBL2, ACTL7A, ACTL7B, ACTL8, ACTL9, ACTRT1, ACTRT2, ADAD1, ADAD2, ADAM18, ADAM2, ADAM20, ADAM29, ADAM30, ADAM7, AKAP4, AKNAD1, ANHX, ANKRD20A1, ANKRD30BL, ANKRD60, ANKRD62, ANKRD7, ANP32D, ASB17, ASMT, ASZ1, ATXN3L, BARHL2, BEND2, BOD1L2, BOLL, BPIFA3, BPIFB3, BRDT, BRS3, BSPH1, BTBD18, BTG4, C10orf120, C10orf53, C10orf62, C13orf42, C16orf82, C16orf90, C16orf95, C18orf63, C19orf67, C1orf141, C1orf146, C1orf167, C1orf185, C20orf141, C20orf173, C2orf78, C3orf22, C4orf17, C4orf51, C5orf47, C7orf33, C8orf74, C9orf153, C9orf57, CAGE1, CALR3, CATSPER4, CATSPERT, CBLL2, CBY2, CCDC166, CCDC172, CCDC175, CCDC179, CCDC182, CCDC185, CCDC196, CCDC197, CCDC27, CCDC42, CCDC63, CCDC70, CCDC73, CCDC83, CCER1, CCN6, CCNB3, CCT8L2, CD200R1L, CDC20B, CDKL4, CDRT15L2, CETN1, CFAP92, CFAP97D1, CIMAP1A, CIMIP4, CIMIP7, CLEC20A, CNBD1, CNBD2, CNGB3, COX7B2, CPA5, CPHXL, CPXCR1, CRISP1, CRYGB, CRYGC, CSNK2A2IP, CST11, CST8, CST9, CST9L, CSTL1, CT45A10, CT47B1, CT55, CTAGE1, CTAGE6, CTCFL, CXorf51A, CYLC1, CYLC2, DCAF4L2, DCAF8L1, DCAF8L2, DDI1, DDX4, DDX53, DEFB104A, DEFB104B, DEFB105A, DEFB105B, DEFB106A, DEFB106B, DEFB107A, DEFB107B, DEFB108B, DEFB110, DEFB112, DEFB113, DEFB114, DEFB118, DEFB119, DEFB121, DEFB123, DEFB125, DEFB126, DEFB127, DEFB128, DEFB129, DEFB134, DEFB135, DEFB136, DKKL1, DMP1, DMRTA2, DMRTC2, DNAJB8, DNLZ, DPPA2, DRC11L, DSG4, DUSP21, DYDC1, EBLN1, EDDM3B, EFCAB3, EFCAB5, EFCAB9, ELOA2, ELSPBP1, ENO4, EPPIN, EPPIN-WFDC6, EQTN, ERICH6, ERVW-1, ESX1, ETDA, ETDB, ETV2, EXD1, EZHIP, FAM170A, FAM170B, FAM186A, FAM187B, FAM217A, FAM236A, FAM24A, FAM47A, FAM47B, FAM47C, FAM9A, FANCD2OS, FBXO24, FBXO47, FBXW10, FER1L5, FEZF1, FIGLA, FKBP6, FMR1NB, FNDC7, FOXI3, FOXN4, FOXR1, FOXR2, FRG2C, FSCB, FSCN3, FSHR, FTHL17, FTMT, GAGE1, GAGE12H, GAGE12J, GAGE13, GAGE2A, GALNTL5, GARIN1B, GARIN2, GARIN3, GARIN4, GARIN5B, GARIN6, GDPD4, GGTLC2, GJA8, GJE1, GK2, GLT6D1, GOLGA6C, GOLGA6D, GOLGA6L1, GOLGA6L2, GOLGA6L22, GOLGA6L6, GOLGA8F, GOLGA8G, GOT1L1, GPR156, GPX5, GRXCR2, GSC2, GSG1, GSTT4, GUCY2F, H1-1, H1-8, H2AB1, H2AC1, H2AC7, H2AP, H2BC1, H2BW2, H3-4, HDGFL1, HEATR9, HMGB4, HSFX2, IL13, IL5, IQCF1, IQCF2, IQCF3, IQCF6, IQCM, IRGC, ISM2, IZUMO2, IZUMO3, KASH5, KCNA10, KCNU1, KCNV2, KCTD19, KHDC1L, KIF2B, KIF4B, KLF18, KRT25, KRT26, KRT71, KRT85, KRTAP10-6, KRTAP2-3, KRTAP20-4, KRTAP4-12, KRTAP5-7, LCN1, LELP1, LHX9, LIN28A, LIN28B, LMNTD1, LRIT1, LRRC3C, LRRC72, LRRC74A, LRRD1, LRTM3, LUZP4, LYPD4, LYZL1, LYZL2, LYZL4, LYZL6, MAGEA1, MAGEA10, MAGEA11, MAGEA12, MAGEA3, MAGEA4, MAGEA6, MAGEA8, MAGEA9, MAGEA9B, MAGEB1, MAGEB10, MAGEB16, MAGEB17, MAGEB18, MAGEB3, MAGEB4, MAGEB5, MAGEB6, MAGEB6B, MAGEC2, MBD3L1, MEIG1, MEIOB, MEIOC, MEIOSIN, MGAT4D, MMP20, MORC1, MROH2B, MROH7, MS4A13, MS4A5, MYL10, MYO15A, NAA11, NACA2, NANOS2, NBPF6, NEBL, NKX1-1, NKX2-4, NMS, NPAP1, NPIPB8, NT5C1B, NUP210L, NUTM1, NUTM2E, NUTM2F, OBP2B, ODF1, ODF4, OOSP2, OPN5, OR10A2, OR10A4, OR10A5, OR10G6, OR10J1, OR10S1, OR13G1, OR14A2, OR14K1, OR1C1, OR1J1, OR2AG1, OR2B3, OR2B6, OR2C3, OR2D2, OR2D3, OR2H1, OR2H2, OR2J2, OR2W1, OR3A1, OR3A2, OR52B6, OR52D1, OR52E4, OR52E5, OR52E8, OR52N2, OR5AC2, OR6A2, OR6B2, OR6M1, OR6V1, OR6X1, OR7E24, OR8B2, OR8B3, OR8B4, OR8D4, OR8G5, OR9A2, OTUD6A, PAGE1, PAGE2, PAGE3, PAGE5, PAPOLB, PASD1, PATE1, PATE3, PATE4, PCDHA9, PCDHGA8, PDC, PDHA2, PGBDF, PGK2, PIWIL3, PKD2L2, PLSCR2, PMIS2, PNMA6E, POM121L12, POM121L2, POTEB3, POTEC, POTED, POTEE, POTEF, POU4F2, POU5F2, PPP1R2C, PPP3R2, PPP4R3C, PRAME, PRAMEF11, PRAMEF2, PRDM14, PRDM7, PRDM9, PRKACG, PRM3, PRPS1L1, PRR23A, PRR23B, PRR23C, PRR23E, PRR30, PRSS37, PRSS38, PRSS48, PRSS54, PRSS55, PRSS58, PSG5, PXT1, RAD21L1, RBM46, RBMXL2, RBMXL3, REC114, REDIC1, RFPL3, RFPL4B, RGPD1, RGPD4, RGSL1, RHOXF2, RHOXF2B, RIMBP3B, RIMBP3C, RNASE9, RNF113B, RNF148, RNF151, RNF17, RPA4, RPEL1, RSPH10B, RSPH10B2, RTL9, SAGE1, SATL1, SAXO1, SCGB1D1, SCGB1D4, SCP2D1, SEL1L2, SEPTIN12, SEPTIN14, SEPTIN4, SHCBP1L, SIGLECL1, SIX3, SLC22A14, SLC25A2, SLC25A31, SLC25A52, SLC35G3, SLC35G5, SLC36A3, SLCO6A1, SMIM21, SMIM23, SMIM36, SMIM9, SOHLH2, SPACA1, SPACA7, SPAG11A, SPAG11B, SPAM1, SPANXA1, SPANXA2, SPANXB1, SPANXC, SPANXD, SPANXN1, SPANXN2, SPANXN4, SPANXN5, SPATA16, SPATA19, SPATA21, SPATA22, SPATA3, SPATA31A1, SPATA31A3, SPATA31A6, SPATA31D1, SPATA31D3, SPATA31D4, SPATA31E1, SPATA31F1, SPATA31F3, SPATA31G1, SPATS1, SPDYE4, SPEM1, SPEM2, SPEM3, SPINT3, SPINT4, SPMAP1, SPMIP3, SPMIP9, SPO11, SPPL2C, SPZ1, SSU72L6, SSX2, SSX3, SSX4B, STARD6, STK31, SULT6B1, SUN3, SUN5, SYCP1, TAF1L, TAS1R1, TAS2R13, TAS2R30, TAS2R39, TAS2R46, TAS2R50, TBC1D21, TBC1D28, TBC1D3B, TBC1D3F, TBC1D3K, TCP11, TDRD15, TEDDM1, TEKTL1, TENT5D, TERB1, TEX13A, TEX13B, TEX13C, TEX13D, TEX19, TEX35, TEX36, TEX38, TEX44, TEX46, TEX47, TEX48, TEX50, TEX51, TEX55, TFDP3, TGIF2LX, TGIF2LY, TLE7, TMCO2, TMCO5A, TMEM191C, TMEM202, TMEM225, TMEM247, TMEM270, TMEM95, TMPRSS12, TMPRSS7, TNP2, TOPAZ1, TP53TG3D, TPD52L3, TPTE, TPTE2, TRIM42, TRIML1, TRIML2, TRPC5OS, TSBP1, TSGA13, TSPY10, TSPYL6, TSSK1B, TTLL8, TUBA3C, TXNDC2, TXNDC8, UBE2L5, UBE2U, UBQLN3, USP26, USP29, USP50, UTF1, VCX, VCX2, VCX3A, VCX3B, VCY, VCY1B, VN1R2, WDR64, WDR87, WFDC10A, WFDC11, WFDC3, WFDC9, XAGE5, XKR3, ZC3H11D, ZCCHC13, ZFP42, ZIM2, ZIM3, ZNF479, ZNF534, ZNF560, ZNF593, ZNF648, ZNF679, ZNF705B, ZNF705G, ZNF709, ZNF716, ZNF729, ZNF99, ZNRF4, ZP1, ZPBP, ZSCAN5B, ZSWIM2
Column: 12915_2020_826_MOESM5_ESM.xlsx-Sheet_1-GeneSymbol

Paper: PMC7436996 (part 3 of 4)
